Source: Rummagene, which extracts columns of genes from supplementary tables. Genes are given as human symbols even where the study used another organism, and not in the table's order.

Genes (5): TEAD4, TEAD1, HNF4G, FOSL1, HNF4A
Column: mmc2.pdf-6-Unnamed_2

Paper: PMC13502998
